Paper: PMC6131541
Gene lists read by software from the paper's tables and supplementary files (Rummagene). Names were converted to human gene symbols, whatever the organism studied; row order is not kept.

Column: mmr-18-04-3780.nxml--Gene
Caption: primers synthesized by Sangon Biotech Co., Ltd., (Shanghai, China); primer sequences are provided in **Table I**  Primer sequences used for reverse transcription-quantitative polymerase chain reactionGAPDHCCR3MBPECPEPO
Genes (5): MBP, EPO, GAPDH, CCR3, RNASE3
